Paper: PMC12504408
Source: Rummagene, which extracts columns of genes from supplementary tables. Genes are given as human symbols even where the study used another organism, and not in the table's order.

Column: 12015_2025_10940_MOESM1_ESM.pdf-1-Unnamed_0
Genes (5): AR, ALCAM, ANG, BDNF, PLG
